Paper: PMC13689341
Source: Rummagene, which extracts columns of genes from supplementary tables. Genes are given as human symbols even where the study used another organism, and not in the table's order.

Column: v1.xml-Table_1-Genotype
Genes (5): CYBB, G6PC3, LRBA, MEFV, RIPK1

Column: v1.xml-Table_2-Gene
Genes (8): CYBB, G6PC3, GUCY2C, LRBA, MEFV, NOD2, NPC1, RIPK1
